Gene lists read by software from the paper's tables and supplementary files (Rummagene). Names were converted to human gene symbols, whatever the organism studied; row order is not kept.

Genes (31): CCDC93, CDC14A, CDK8, EGR4, EHBP1, EPHA7, FAM181B, FGF20, FXYD3, GPD1L, GSDMC, HOOK1, HS3ST3B1, IL21, ITIH5, KIAA1217, LMBRD1, LRFN5, NIBAN1, NLRP11, NTSR2, SAG, SLC5A8, SLC6A12, SLC8A1, SOAT1, STMN2, TCERG1L, TNFRSF11A, TPK1, ZWINT
Column: Table_4.XLSX-Sheet1-Unnamed_4
Caption: the suggestive significance level (P < 1.37 × 10-6) (Table 2 and Supplementary Table **S4**)  Host genomic loci and candidate genes identified by GWAS for OTUs in cecum luminal samples  Click here for additional data file

Genes (35): ALDH7A1, ANXA13, CCDC185, CDH2, CDKAL1, CNR1, CSNK1G3, FABP2, FGF12, FZD3, GPR158, HDGFL1, IL17A, JAM2, KDM1B, KHDRBS2, KIAA1958, KLRG2, LSM8, LST1, LVRN, MAT2B, NOVA1, NTM, NUAK1, OR2B6, PBX1, PIK3CG, PLPP4, SHH, SLC6A4, SOX7, TMEM132B, TPK1, ZC3H11D
Column: Table_3.XLSX-Table_S3-Unnamed_4
Caption: significant associations for taxa and OTUs are shown in Table 2 and Supplementary Table **S3**  Host genomic loci and candidate genes identified by GWAS for OTUs in fecal samples  Click here for additional data file

Genes (5): PCSK2, PIK3CG, SLC15A5, SST, ZNF804A
Column: fmicb-09-02626.nxml--Nearest_gene
Caption: 1.33 × 10-6. The significant associations for taxa and OTUs are shown in Table **2**  GWAS results for bacterial taxaPCSK2SLC15A5PIK3CGZNF804ASST

Paper: PMC6220110
